Source: Rummagene, which extracts columns of genes from supplementary tables. Genes are given as human symbols even where the study used another organism, and not in the table's order.

Genes (6): AZGP1, CAT, CCL21, RRAD, TBPL1, TNFRSF10C
Column: main.nxml-Table_6-ECR

Paper: PMC11283137
